Paper: PMC4033017
Source: Rummagene, which extracts columns of genes from supplementary tables. Genes are given as human symbols even where the study used another organism, and not in the table's order.

Column: DataSheet1.DOCX-5-Mean_of_the_siControls
Caption: μ l siRNA (50 nM siRNA in OptiMEM) targeting a single gene (Supplementary Table **1A, B**)  Click here for additional data file
Genes (15): BICD1, CENPE, CORO1C, DCTN1, KIF12, KIF13B, KIF15, KIF3C, KIF7, MYH1, MYH2, MYL3, OSBPL1A, RAB10, RAB5A

Column: DataSheet1.DOCX-6-Median_of_the_siControls
Caption: μ l siRNA (50 nM siRNA in OptiMEM) targeting a single gene (Supplementary Table **1A, B**)  Click here for additional data file
Genes (18): DCTN2, KIF11, KIF12, KIF15, KIF1A, KIF21B, KIF26B, KIF2A, KIF3A, MXD3, MYL3, MYO10, MYO1B, MYO9B, OSBPL1A, RAB10, RAB29, RAB8A
